Gene lists read by software from the paper's tables and supplementary files (Rummagene). Names were converted to human gene symbols, whatever the organism studied; row order is not kept.

Genes (6): C2 C3 C4A C5 C6 C7
Column: foods-11-01116.nxml--Clusters_C
Caption: clustering, C7 and C3 are not significantly different from each other p = 0.052 (**Table 3**)  Results of non-hierarchical analysis of group fatty acid content in studied commercial cheese samples, n = 320 [g 100 g−1]x¯C1C2C3C4C5C6C7

Paper: PMC9028068
